Paper: PMC3568013
Source: Rummagene, which extracts columns of genes from supplementary tables. Genes are given as human symbols even where the study used another organism, and not in the table's order.

Column: 1471-2105-13-128.nxml--Stages; 1471-2105-13-128.nxml--Bait_Experiment
Caption: with those obtained by SAINT and ComPASS. These lists are given in Additional file **5**  Overlap and semantic similarity analyses between the ROCS’s lists of Specific Prey Proteins with those obtained by SAINT and ComPASS in all bait experiments (see also Additional file 5: Table S3)STK24PPM1BNME2CTNNBIP1VHLBait Experiment
Genes (5): VHL CTNNBIP1 PPM1B NME2 STK24

Column: 1471-2105-13-128-S6.xls-STK24-Unnamed_1; 1471-2105-13-128-S5.xls-STK24-Unnamed_1
Caption: and especially the final “Specific” stage (“S”). The comparison is given in Additional file **6**  Additional file 6: Table S4Comparison of SAINT protein-protein interaction (PPI) scoring for the Specific Prey Proteins at the different ROCS procedural stages “N” (SAINT-only), “R”, and “S” (ROCS-SAINT) in all AP-MS bait experiments (each on a separate Excel tab-sheet in a single file)  Click here for file
Genes (86): MID2 FBXO33 ZNF335 EIF5 PPP2R1B NKPD1 MATN4 AADAT TBC1D15 TMEM54 STRN4 DDHD1 ZNF510 TFEC SYNCRIP STRN3 AGBL3 KCNK13 DPPA3 PIKFYVE CCT4 BMP15 ALPG EWSR1 ZBTB49 PPP2CA KLHL12 PSIP1 CTNNA3 FAM184A UBAP2L DISP1 TINAG SLC5A2 CTRL USP50 SLMAP JHY CPAP PPP2R1A APP SDK2 WWP1 MASP1 ITGA5 SHOC1 STRN LTK FBXL4 UBR1 CLEC11A CGAS KRT16 FAM90A1 PRDM5 EIF3J AARSD1 PHF1 MTHFR POGZ RUNDC3A CNTN1 GTPBP2 HAUS4 SSBP1 AASS GGNBP2 MATR3 STK24 AKT3 STRIP2 CNIH4 RSBN1L MRPL38 KLHDC7B OFD1 CAD REPS1 CSE1L BRMS1 ACY1 PDCD10 STRIP1 NELFCD RAPH1 DPY19L4

Column: 1471-2105-13-128-S6.xls-STK24-Unnamed_8
Genes (27): HNRNPA1 MCM7 TAOK2 CSE1L STRIP2 STRN3 PPP2R1B A1CF STK24 SLMAP FAM184A FASN STRN4 PPP2CA STRIP1 MOB4 JHY G3BP2 PPP2R1A KCNK6 CC2D1A PDCD6IP PDCD10 STRN RTRAF SYNCRIP DDX5

Column: 1471-2105-13-128-S6.xls-STK24-Unnamed_15
Genes (33): PDCD6IP PPP2R1A HNRNPA1 SHOC1 AKR1B10 PDCD10 STRN HNRNPA3 CSE1L FAM184A CAD EWSR1 STK24 KCNK6 HNRNPH3 TAOK2 SLMAP STRN3 HHIPL2 MATR3 SYNCRIP TG MB CNIH4 G3BP2 A1CF MOB4 STRN4 PPP2CA FASN PPP2R1B STRIP1 DDX5

Column: 1471-2105-13-128-S6.xls-CTNNBIP1-Unnamed_1; 1471-2105-13-128-S5.xls-CTNNBIP1-Unnamed_1
Genes (148): SLC22A7 SDC2 ATAD5 HSPG2 EFCAB14 DNAH10 STRN4 APBA2 PPP6R2 RAB1B ZC3H12B TRIM46 ALMS1 LRP3 GPI SIGIRR PSMB9 GOT2 PRR12 PPP1R35 FGF3 SLAMF6 CELSR2 TUBAL3 CASP1 DLGAP4 ADAMTSL1 MXI1 HSPA6 ITIH6 B3GNT4 HSPA9 SLC6A15 FGD1 ESCO1 KCNAB1 PSMB7 ESR2 IKZF4 IFT38 EIF3I HADHA PRDM16 VPS11 IGF1R MAP3K9 ZNF696 PPP1R21 LAMA1 MYO15B SSC4D DOCK10 PDZD9 DNTTIP1 NCAM1 SV2C CDH5 GLT8D1 ALPG HDGFL1 TRIM65 ALPK1 OBP2A PAN3 DNTT JAML XRN1 CTHRC1 BEST3 CCT3 ZNF142 PPIG ARHGEF1 IGFLR1 GTF3C1 BCORL1 STEAP4 KBTBD3 TTC39B XPO6 ABCA6 UTY F9 PLEKHM2 DOCK9 PDE2A SLC25A35 ZNF382 ZC3HAV1 ABCB10 FTCD LRRC27 RASAL2 EMC1 RCC1 TARBP1 CMTM2 ZNF500 AMH GRSF1 EFHC2 GBF1 GTF2IRD2 TAF6 TMEM8B HIC1 CCDC13 RADX CTNNBIP1 GJB4 NASP DNAH7 BCR AK3 FRMD4A ETAA1 PIP4K2A GAB4 NEK9 SPAG17 SMOC1 GUCY2C FRY TLR4 CLCN2 NXNL1 EIF4G3 WAS PUM3 GDAP1 SCML1 CPT1B CTNNB1 TTC17 DNM3 SF3B2 TOP3B ANKRD17 CTSA MAP4K4 PCDH1 BRDT PREB SEZ6L2 HSPA4L AP1B1 STAG2 SHCBP1L

Column: 1471-2105-13-128-S6.xls-CTNNBIP1-Unnamed_8
Genes (11): PPRC1 PLXNA3 LAMA1 HSPA2 CTNNB1 TLR4 RPA1 HSPA9 CLCN2 NACA CTNNBIP1

Column: 1471-2105-13-128-S6.xls-CTNNBIP1-Unnamed_15
Genes (20): SERPINB13 TRAPPC5 CPVL PNMA2 CTNNB1 RPA3 NACA CIAO3 TLR4 DDX51 CTNNBIP1 HSPA9 PPP6R1 PTK6 ANAPC2 GDPD3 NAV3 SPOCK3 C1QTNF2 CTBP1

Column: 1471-2105-13-128-S6.xls-NME2-Unnamed_1; 1471-2105-13-128-S5.xls-NME2-Unnamed_1
Genes (187): APLP2 MTFMT LAMP1 XIRP1 LSM2 ZNF445 DFFA CCT5 STS FIGN UNC93B1 AFF2 EFR3B GBA1 OR4M1 RAPH1 NVL NIN AGBL1 HNRNPL CLEC4G UBIAD1 SRCAP ZNF780B CAPZA3 PLXNB1 UCHL1 MLLT10 NME2 IDI1 PSMA7 INSL5 MKLN1 NTMT1 EIF3H MS4A7 KRT20 CBR1 BAZ2A GREM2 AREL1 SGPL1 TMEM131L ZNF438 CARMIL3 RIN1 ALPK1 HSPA9 ZNF404 CYP19A1 APBB1 TDP1 PTPRD STK11 KPNA5 ACP1 TREH ENPP3 GPD1L RYR1 TRMT2B TXLNB OTUD7B EML5 NSD2 CYTIP AFG2A UBE2N SSH1 SEC22B PITPNM3 TMCO4 PHB1 EHBP1L1 TSHZ2 EPS8L2 PLA2G4C DMXL2 CADPS ELAPOR2 FIGNL1 KIF19 LMNTD2 FYCO1 XAGE3 PARP14 NME1 HRH4 PCLO SLC43A1 GPRIN3 ELP6 DCC CEP164 PLCB1 RALGDS PRDX1 ASTN2 HSD17B12 RNASEH2B FBXO17 PTPRZ1 KRTAP11-1 PIN4 LDHAL6A TXN ACY1 TRPM6 PLXNC1 AGAP3 MYH3 AGRN ZNF423 ADSS2 KARS1 HCN1 PTPN5 ARSK SIPA1L1 PFN1 STX4 BAK1 RNF213 PLEC RUVBL2 PDE5A LTBP3 POLR1B EXT1 EIF5A USP7 VAPB BAHCC1 CXXC1 LRP1B CAPN5 NANS IGSF1 SPTLC1 LYZ PCBP2 EIF4G3 AKAP4 IL33R MAP4K3 HYOU1 TACC2 TRIM28 TAF7L BOP1 GJB3 HOMER1 RANBP2 HEPACAM CLASP2 GDI2 GLRX3 LOXL3 GSG1L DENND4C CUL3 NCOA3 AGAP5 CDKAL1 HAT1 GRM8 ASCC3 AP2A2 CRB1 PXMP2 PEX11G ESD ALDH18A1 BCL2L11 DACH1 IFNAR1 EIF5AL1 HERC2 HTR1B PTPRC THSD7B METTL25 PRRC2C BSPRY VPS39 RAPGEF5 KCNAB2

Column: 1471-2105-13-128-S6.xls-NME2-Unnamed_8
Genes (16): RPL30 MKLN1 MDH2 ACP1 NME1 PPA1 PTPRC RTN2 PFN1 NME2 AGAP6 IPO5 ENOSF1 CSTB ST13 PHB1

Column: 1471-2105-13-128-S6.xls-NME2-Unnamed_15
Genes (20): NME2 A1CF ABCE1 LDHA EIF5A2 SIM2 RPL38 HAT1 SSBP1 ARHGAP21 XRCC6 TXN UBR4 NME1 ISYNA1 PPA1 ETV3 IPO11 UBA1 DIS3

Column: 1471-2105-13-128-S6.xls-PPM1B-Unnamed_1; 1471-2105-13-128-S5.xls-PPM1B-Unnamed_1
Genes (76): ITSN1 EIF2AK2 CEP250 DMXL2 LTC4S ANKRD29 PARP8 WNT11 DSC3 PNKD CUL4A ACIN1 CROT GLI4 MYH11 CTC1 ANAPC7 CHI3L2 ZNF114 DQX1 PLEKHO1 TRDMT1 MICAL2 MYH7B P2RX4 TBK1 PPM1A MRPL23 KRT18 APBB1 MMRN1 CSF1R USP38 PHACTR1 CALY GPC1 LMAN2L SRPK1 RD3 DAP3 GJB4 CHRD MBOAT2 ASCC2 PPM1B AIMP1 BRCA2 SMG5 GPATCH3 NPHP3 EMX2 ENC1 JAM3 HSPA4 KRT19 PRCP EEA1 LDHA RYR1 BPGM CDC50B MAGEA4 PPFIA3 SMG8 BRD2 CLGN ZCCHC3 GIT2 TNRC6B SRSF9 PSG9 EXD2 RASGRP1 VCP TANGO2 BCLAF3

Column: 1471-2105-13-128-S6.xls-PPM1B-Unnamed_8
Genes (19): SLC45A4 SRPK1 LDHA MAGEA4 TLN2 PPM1B HSPH1 SYTL2 DSC3 PBX4 ANXA2 ZCCHC3 CNGB1 A2M ADAM32 HSPA4 PPM1A KRT18 TUBB6

Column: 1471-2105-13-128-S6.xls-VHL-Unnamed_8
Genes (21): CUL2 CCT3 CCT2 COL9A1 DUOX2 CCT6A CCT8 CCT5 TCP1 LONRF2 ARID4B TBR1 CCT7 VHL ELOC NEDD8 PDIA6 ACSL1 PTPN6 ELOB CARD11

Column: 1471-2105-13-128-S6.xls-VHL-Unnamed_15
Genes (16): CCT5 CCT7 CYP46A1 NEDD8 CCT2 CAB39 CUL2 RPA1 CCT3 CCT4 BRWD1 CCT6A CCT8 ELOC TCP1 VHL

Column: 1471-2105-13-128-S4.xls-STK24-HGNC; 1471-2105-13-128-S5.xls-STK24-Unnamed_7; 1471-2105-13-128-S5.xls-STK24-Unnamed_11
Caption: Proteins were matched against the BioGRID references database (version 3.1 - http://thebiogrid.org/) [Additional file **4**]  Additional file 4: Table S2Biological validation of ROCS protein-protein interaction (PPI) scoring results for the Specific Prey Proteins between SAINT (Posterior Probability PSAINT), ComPASS (D − score) and our method ROCS (C − score) in all AP-MS bait experiments (each on a separate Excel tab-sheet in a single file)  Click here for file
Genes (93): LSM14A HSP90AB1 TUBA1C CSE1L FASN MATR3 DDX5 TG EEF1G ENO1 AHSA1 TRIM21 RPL5 TAB1 NUCLEOLIN YBX1 GGNBP2 REM2 STRN CA14 DDX1 CAD KCNK6 STRIP2 NRK UBC HSPA8 JPH3 HSPD1 ACAP2 PDCD10 STRN3 JHY HSPA1L SYNCRIP SLMAP HSPA5 EEF1A1 MCM7 EWSR1 MOB4 LDHB MB HNRNPU EIF4B PPP2R1A FAM184A PPP2CA RPLP1 AKR1B10 PPP2R1B RIOK1 G3BP2 RPS15A HNRNPH3 SHOC1 HNRNPA1 RPL19 SNRPD2 RPA1 NWD1 CNIH4 HHIPL2 PIKFYVE SNRPD3 FHAD1 STAT3 NCOR2 SNRPB YBX3 RBM10 ANKFY1 STK24 SUN1 HNRNPA3 ZBTB24 KIF11 STRN4 SLC25A41 TUBB4B ALDH18A1 PDCD6IP CC2D1A TAOK2 ANKRD11 SSBP1 CAND1 A1CF STRIP1 ILF2 CTNNA3 RTRAF SNRPD1

Column: 1471-2105-13-128-S4.xls-STK24-BioGRID_References_1
Genes (40): G3BP2 CTTNBP2 HNRNPH3 SYNCRIP TCP1 STRN4 FABP5 JPH3 STRN NEDD4 UBC MCC MOB4 PPP2R1A STK25 SLMAP TRAF3IP3 HNRNPA3 DDX5 APOD PPP2CA CCT5 CCT3 PPP2R1B CCT7 CCT8 STRN3 CCT6A CTTNBP2NL PDCD10 SIKE1 PDCD6IP ZBTB24 CCT4 DSP CCT2 STRIP1 STRIP2 PPP2CB FGFR1OP2

Column: 1471-2105-13-128-S4.xls-STK24-Unnamed_15
Genes (16): PDCD10 JPH3 STRIP1 SYNCRIP STRIP2 PPP2CA PDCD6IP G3BP2 SLMAP ZBTB24 STRN4 DDX5 STRN3 PPP2R1B PPP2R1A STRN

Column: 1471-2105-13-128-S4.xls-VHL-HGNC; 1471-2105-13-128-S5.xls-VHL-Unnamed_7; 1471-2105-13-128-S5.xls-VHL-Unnamed_11
Genes (34): CCT2 ELOB VHL TCP1 NEDD8 CCT4 TUBB1 TXN TUBA1A RPA1 CCT7 PPP2R3B RBX1 UBC CCT3 CCT6A EEF1A2 CDC37L1 BCL2L12 EEF1A1 CCT5 CCT8 PTPN6 SLC25A5 H2BC21 RPA3 IGF2R EHHADH SNRPD3 MUC19 ABCB1 CUL2 ELOC SHROOM3

Column: 1471-2105-13-128-S4.xls-VHL-BioGRID_References_1
Genes (179): HNRNPA1 COL4A6 RPS27L BSG HNRNPR ATXN2 HIF1AN RHOC RPS3 SAP130 CNTF CUL2 PSMB1 SAT2 PARP1 CRTAP HNRNPU ADRB2 APRT ZNF197 UBC CHMP2B EIF5A2 COL4A5 RPL12 RASGRP1 P3H1 SNRNP70 HIF1A USP20 HDAC2 EPAS1 HNRNPC RBX1 CCT6A RPS15A DGKZ RALYL STK16 DDX17 PIN1 TUBA3E KAT2B TRIM28 HAS1 VBP1 FSCN1 HNRNPD SPRY2 PSMD13 HSPA8 CCT5 TUBA4A VHL CMC2 STK38 CAB39 DDX3X PCMT1 TRAFD1 RPS5 DNAJA1 JMJD1C RPS11 CDKN2A NKRF MIF CCT3 MYL12A COL4A1 HNRNPDL PSMC3 GRWD1 COL4A3 FASTKD3 HNRNPA3 EP300 MCM7 USP33 UBR5 NR4A1 PRMT3 POLR2A UBXN7 ACTB MCC DDX3Y RPS3A CCT7 EPHA4 HNRNPK HNRNPH2 HNRNPM CDO1 PPM1B RPLP0 KNTC1 RBBP7 DNAJA3 TARS1 RPS14 CCT8 RPS2 TXN TAGLN2 HNRNPLL RAB1B PAPSS2 ELOB CUL5 MOB4 HNRNPAB PFAS TCP1 DNAJA2 SKP2 TUBA3C XRCC5 COLGALT1 PPIB JADE1 ELOA GRN DDX5 ELOC RPS9 RPL7A CSTF3 IREB2 NEDD8 CCDC82 STUB1 POLR2G EIF5A COL6A1 TUBA1A RPL14 COL4A2 CYBA CCDC59 PRKCI RPL30 OSR1 FLNA FN1 PLOD3 PKD1L3 TUBB4B HNRNPL CCT2 CDK2 HIF3A TPT1 IVNS1ABP IMPDH2 HDAC3 RPL10A RPA3 HNRNPA2B1 IARS1 RPS17 HDAC1 RPS27 TGFB1I1 HNRNPH1 RIT1 ATM RPSA MYBBP1A RBBP4 PLOD2 TUBA3D CCT4 RPL18A PSMB3 DVL2 TP53 ANKRD40 CSTB

Column: 1471-2105-13-128-S4.xls-VHL-Unnamed_45
Genes (18): CUL2 RPA3 ELOC CCT2 TUBA1A CCT4 NEDD8 RBX1 CCT6A CCT3 UBC CCT5 TCP1 TXN VHL ELOB CCT7 CCT8

Column: 1471-2105-13-128-S4.xls-CTNNBIP1-HGNC
Genes (57): DDX51 CTNNBIP1 PTK6 FRMPD4 DYRK3 PRSS3 BRIP1 TNC HSPA9 TRAPPC5 ZNF793 JUP HSPA8 RPA1 LRRC7 ATP6V1G2 PRG4 KRT24 LAMA1 C1QTNF2 PNMA2 ABCA7 PLEC PPRC1 CLCN2 TRIP13 HERC1 KIF1B SPARC CTNNB1 EEF1A2 TLR4 PLXNA3 SERPINB13 SPOCK3 HSPA1L NR2C2 ANAPC2 RPA3 TUBB1 CTBP1 AP1B1 KMT5B CIAO3 GDPD3 PPP6R1 EEF1A1 CEP135 RBM33 GPATCH11 HSPA2 NAV3 UBC HSPA5 NACA CPVL RMDN2

Column: 1471-2105-13-128-S4.xls-CTNNBIP1-BioGRID_References_1
Genes (12): GLB1 RPA3 CTSA CTNNB1 PPP2R1A CASP4 RUVBL2 GOT2 PNMA2 BEND5 CPVL JUP

Column: 1471-2105-13-128-S4.xls-CTNNBIP1-Unnamed_13
Genes (5): JUP CTNNB1 RPA3 PNMA2 CPVL

Column: 1471-2105-13-128-S4.xls-NME2-HGNC; 1471-2105-13-128-S5.xls-NME2-Unnamed_7; 1471-2105-13-128-S5.xls-NME2-Unnamed_11
Genes (211): IGSF1 GNAT1 ADAMTS6 EPPK1 GDI2 ZSWIM1 TRPC4 ANP32E EIF5A2 PCBP1 DDOST RPL23 RAB14 HAT1 PPP2R1A PPP1R8 PGM2 C1orf122 NACC1 CD46 ENOSF1 ARHGDIA FKBP3 ABCB7 H2BC21 A1CF OTUD1 RPL37A IPO11 CCT3 PTPN5 DYNC1H1 ME1 NME1 CDKN2B RANBP6 UBC YWHAQ EML5 ACLY LYZ EIF3M NOSTRIN EVI5L RBPJL GSTP1 G3BP1 ALPK1 RBM39 BSPRY PAFAH1B2 ISYNA1 ABCE1 UBR4 LSM2 PTPRC STIP1 SLC6A17 GORAB UCHL1 UBE2K PSMD14 DNMT1 NAP1L1 SF3A1 ARHGAP21 ETV3 MED23 EIF2S3 TRIM21 PIN4 CUL3 TFAM RAD23A CSTB ST13 XRCC6 RALGDS ANP32B MRPL19 POLR2H SSB ACAT2 RPL8 YARS1 HSPA1L BAZ2A RTN4 PPP1R7 IDI1 PCMT1 TAF7L KMT2E TEX15 LDHAL6A GART PKHD1 KRT9 SETD2 MKLN1 OSBPL1A PPP1CA HAUS8 RPS16 ACP1 KIF5B ALB POLR1B JMY DIDO1 PTPRQ AGAP6 FAM3C HTR1B PSMB4 HSPA9 RPL30 TIMM44 PKN3 PSAT1 GXYLT1 RPN2 ADSS2 CRNN AK2 GMPS PGRMC1 UBE2N PSMD12 RPS19 RUVBL2 PSMA2 SEC22B CAPN5 SET RAN NF1 PPP1R11 IPO9 RPS23 SIVA1 KPNA5 RPL3 KRT17 ATP6V1G2 BSG MKI67 MTFMT FILIP1 PSME3 PFN1 CASP7 YWHAB PDIA6 CUL5 SMAD4 EIF5A RBBP7 GPD1L MEP1A GLRX3 PSMC2 ATP5PB SF3B6 RTN2 SSBP1 PHB1 MRPL14 TPD52L3 PPP1CC TRIM28 PGD USH1G NME2 MRPL2 PDE8B DIS3 PPA1 SLC25A5 MADD LFNG RPA1 RPL38 CPVL DDX39A ATIC RPL10L BANF1 NARS1 SIM2 GPR35 PSMA7 HSPA8 HYOU1 EIF3H STRAP TMED6 GRIA4 FH EFR3B RPL7 RPLP2 UBA1 UEVLD TXN CD207 CBR1 CACYBP SON LDHB C1QBP

Column: 1471-2105-13-128-S4.xls-NME2-BioGRID_References_1
Genes (25): STIP1 KIF5B PSMA7 LYZ POLR2H NME1 ATIC HERC5 PCLAF VIM NME2 SVIL HTR1B NME3 DYNC1H1 HERC3 PPP1R7 PSMA2 RPL38 RUVBL2 PPP1R8 ACLY EPPK1 PDIA6 HERC6

Column: 1471-2105-13-128-S4.xls-NME2-Unnamed_11
Genes (18): PSMA2 RUVBL2 ACLY ATIC PSMA7 HTR1B POLR2H PPP1R7 EPPK1 NME1 PDIA6 LYZ STIP1 KIF5B DYNC1H1 RPL38 NME2 PPP1R8

Column: 1471-2105-13-128-S4.xls-PPM1B-HGNC; 1471-2105-13-128-S5.xls-PPM1B-Unnamed_7; 1471-2105-13-128-S5.xls-PPM1B-Unnamed_11
Genes (61): PBX4 EHD3 CNGB1 RASGRP1 CUL4A OPTN ZCCHC3 PLEKHG1 KRT18 VPS13C KRT24 SMG1 KRT5 SRPK1 SLC45A4 EEF1G TUBB TUBA4A KRT19 ANKFY1 FLNA PLCD1 CNR2 PPFIA3 HSPA5 PRPF31 SBF2 IL31RA MAGEA4 CDC50B HSPH1 DSC3 UBC KRT14 STAT3 LDHA ST8SIA4 ACAP2 PZP WARS1 VCP KRT75 GFAP ADAM32 HNRNPH2 CSF1R OGT A2M ANXA2 IVNS1ABP TUBB6 ANKRD24 PDPN PRMT5 SNTB1 SYTL2 TLN2 HSPA4 PPM1B PPM1A KRT8

Column: 1471-2105-13-128-S4.xls-PPM1B-BioGRID_References_1
Genes (20): RASGRP1 TLE4 ISG15 VCP IKBKB CHUK UBC GSN MAP3K7 PABPC4 CDK6 IKBKG S100A8 VHL VIL1 PPP2CA KRT18 ANXA1 CDK2 ANXA2

Column: 1471-2105-13-128-S5.xls-STK24-Unnamed_4
Caption: with those obtained by SAINT and ComPASS. These lists are given in Additional file **5**  Additional file 5: Table S3Comparison of protein-protein interaction (PPI) scoring for the Specific Prey Proteins between SAINT (Posterior Probability PSAINT), ComPASS (D − score) and our method ROCS (C − score) in all AP-MS bait experiments (each on a separate Excel tab-sheet in a single file)  Click here for file
Genes (157): ACTR1A CLU SHROOM3 DHX15 POTEM ILF2 RPLP1 EIF4B GAPDH CC2D1A PRMT5 RTRAF HSPD1 APOD PPP2R1B STRN4 ACTB KRT5 TAOK2 PLTP PURG ALS2 ENO2 CYB5R4 RPA1 SNRPD1 PLD2 TUBA1C SMC5 KRT10 TEAD1 UBC LIX1L CLNS1A DSP NIBAN2 TG GGNBP2 NRK RIOK1 EIF3C PRPF40B STRIP2 KRT1 ZBTB24 NWD1 KTN1 MUC19 SLMAP ANKFY1 A1CF TUBB4B SFPQ MCM7 TUBB1 TAB1 STAT3 PPP2R1A KCNK6 EEF1A2 HSPA8 FHAD1 CRB1 CTRB1 CAND1 HNRNPA1 EWSR1 FASN KRT24 KRT76 EEF1G ACTA2 RPL5 DDX5 HSPA5 RABEP1 MOV10L1 EEF2 HNRNPF RNF149 SLTM TUBA4A KRT9 PSIP1 SLC1A2 SPTAN1 HNRNPU STRN3 BAZ2A NEK3 CAP1 STRIP1 GFAP HNRNPA3 NUCLEOLIN RPS15A G3BP2 SSBP1 RAB6A BARHL1 DDX1 HNRNPH3 ANKRD11 TRIM21 PPP2CA EEF1A1 TRH HSPA1L SPTBN1 MOB4 PTS STK38 MATR3 YBX3 SUN1 ABCB10 RACK1 SNRPB ALDH18A1 KRT75 RBM10 PDCD10 DSPP TUBB RPAP1 STRN LDHB TRAP1 MTHFR JPH3 SYNCRIP STK25 HSP90AB1 AHSA1 KIF11 CTNNA3 STK38L SNRPD3 UNC79 CNIH4 ACTA1 HHIPL2 WDR77 GLT8D1 RPL19 HNRNPH1 SNRPD2 GPS1 ENO1 PDCD6IP LSM14A ACAP2 YBX1 CAD CA14 BRMS1 KRT2

Column: 1471-2105-13-128-S5.xls-STK24-Unnamed_14
Genes (82): HNRNPU ANKRD11 ENO1 SNRPD2 STAT3 EWSR1 ALDH18A1 LSM14A DDX5 SNRPD1 HSPA5 TUBB4B G3BP2 TRIM21 PPP2R1A TAB1 TUBA1C RBM10 STRIP2 STRN4 AHSA1 STRN3 HSPA1L EIF4B CAND1 CA14 LDHB MATR3 CAD ZBTB24 RPA1 A1CF NRK ANKFY1 HSPA8 STRIP1 MCM7 JPH3 PDCD6IP KCNK6 RPS15A MOB4 HSPD1 SYNCRIP DDX1 RIOK1 FHAD1 SSBP1 SLMAP HHIPL2 NUCLEOLIN FASN SNRPD3 EEF1A1 HNRNPH3 RTRAF TG SUN1 RPL5 HSP90AB1 CNIH4 KIF11 PPP2CA PDCD10 PPP2R1B SNRPB GGNBP2 NWD1 RPLP1 HNRNPA1 ACAP2 UBC CC2D1A STRN RPL19 ILF2 YBX3 TAOK2 CTNNA3 YBX1 EEF1G HNRNPA3

Column: 1471-2105-13-128-S5.xls-STK24-Unnamed_17
Genes (24): SHOC1 GGNBP2 EWSR1 PIKFYVE SSBP1 PPP2R1B PPP2CA CAD PPP2R1A STRN CSE1L JHY STRN3 STRIP1 CNIH4 CTNNA3 SLMAP PDCD10 STRIP2 SYNCRIP FAM184A STRN4 STK24 MATR3

Column: 1471-2105-13-128-S5.xls-CTNNBIP1-Unnamed_4
Genes (131): ZBTB11 ALB ENO1 CLCN2 PPP2R1A TUBB2A HSPA1L KMT5B PRMT5 GPATCH11 ROBO4 RPA1 KRT24 PDIA3 SPDL1 KRT1 EEF2 GOT2 KPNA2 JPH2 HSPA5 ATP5F1B SNRPD1 SNRPB TUBB RPA3 CTNNBIP1 NR2C2 TUBAL3 TUBA1C HSPA2 MEP1A RLN1 HSPD1 RPL14 FRMPD4 ATP6V1G2 TRIM21 ANAPC2 KRT9 RPA2 CCT2 PSMA5 HSPA8 TRAPPC5 INPP5B EEF1A2 ENO2 MED12 KRT13 HNRNPF CCT3 HOOK2 STK38L NACA ADAR KRT10 CTSA CTBP1 GAPDH KRT5 FBXL6 PPP1R2C PRSS1 SDC2 KRT75 CLNS1A MAP3K20 YBX3 SSBP1 GDPD3 KRT14 HNRNPK ALDOA PTS CAP1 EIF4A1 UNC79 SNRPD3 GLB1 CTNNB1 EEF1G ANKFY1 AK2 KIF1B HSPA9 PRDX4 CPVL GFAP PFN1 TUBB1 HERC1 PNMA2 PLEC TAX1BP3 RGS9 EEF1A1 PPRC1 WDR77 SPARC PRSS3 POLDIP2 IFT140 MDH1 RPLP0 CCT4 JUP CKB CCDC88B PRDX6 ALDOC ABCA7 FKBP4 PXDN ACTA1 STK38 PLCE1 PTPRJ KRT2 HNRNPH1 HSPA6 TUBB4B UBC GPI TUBA4A RMDN2 ACTB LRRC7 RPS8 TRIP13 ZNF793

Column: 1471-2105-13-128-S5.xls-CTNNBIP1-Unnamed_7; 1471-2105-13-128-S5.xls-CTNNBIP1-Unnamed_11
Genes (56): JUP RPA1 HSPA2 PPRC1 PTK6 ABCA7 PLEC HSPA1L SPARC UBC CTNNBIP1 HSPA8 GPATCH11 AP1B1 CTNNB1 NACA DDX51 KMT5B HSPA9 HSPA5 KIF1B LAMA1 RPA3 CLCN2 ANAPC2 NR2C2 TRIP13 SERPINB13 RMDN2 CIAO3 CPVL PPP6R1 RBM33 PRG4 DYRK3 LRRC7 ATP6V1G2 PNMA2 GDPD3 ZNF793 CEP135 NAV3 C1QTNF2 EEF1A2 TNC BRIP1 TRAPPC5 FRMPD4 EEF1A1 SPOCK3 CTBP1 PLXNA3 PRSS3 HERC1 TUBB1 TLR4

Column: 1471-2105-13-128-S5.xls-CTNNBIP1-Unnamed_14
Genes (38): CTNNB1 CTNNBIP1 TUBB1 RMDN2 ZNF793 NR2C2 RPA3 SPARC HSPA9 CPVL HERC1 GPATCH11 PPRC1 TRIP13 KIF1B CLCN2 JUP PRSS3 RPA1 KMT5B NACA CTBP1 EEF1A1 PLEC HSPA1L EEF1A2 TRAPPC5 HSPA5 ANAPC2 HSPA2 GDPD3 ABCA7 PNMA2 UBC ATP6V1G2 FRMPD4 HSPA8 LRRC7

Column: 1471-2105-13-128-S5.xls-CTNNBIP1-Unnamed_17
Genes (7): CTNNB1 LAMA1 CTNNBIP1 CLCN2 HSPA9 TLR4 AP1B1

Column: 1471-2105-13-128-S5.xls-NME2-Unnamed_4
Genes (221): ARHGAP45 RPLP2 LRRC17 SNRPD1 MDH2 DIDO1 STRAP GAPDH PRKDC ALB RPL23 YWHAQ TUBB6 GXYLT1 PTS DYNC1H1 EML5 EIF3M SLC25A5 PKP4 UCHL1 KRT13 ARHGAP21 SYTL3 CD207 UBE2N POLR1B PSAT1 PSMD12 ATP5F1B PRMT5 NAP1L1 PSMB4 CCT2 PPP1CC HTR1B ANP32E KRT17 PPP1R8 FILIP1 EEF1G PRKCZ WDR77 KRT14 TXN GSTP1 AK2 CACYBP PFN1 PPP1R7 EED EIF2S3 KRT1 PCBP1 MYH15 UBR4 ESRRA EIF3H EIF5A PSMD10 TUBB4B RAD23A SETD2 FH MED23 H2BC21 DUSP29 ST13 PAFAH1B2 NME2 SET ADAMTS6 RPL10L EPPK1 G3BP1 POLR2H CPVL SSB KIF5B ACLY RPL4 PKM GPR35 KRT75 PPP1CA CCT3 MKI67 KRT2 RAN RPA1 GFAP GNAT1 PHB1 HSPA9 NARS1 UEVLD XRCC6 HNRNPL GLRX3 SSBP1 ACP1 NOSTRIN KRT24 SF3B6 GMPS ENO2 IFFO1 PSMA2 SEC22B KMT2E PRDX1 CUL5 LDHB ALDOA CA2 PDIA6 LDHA RPN2 IPO5 RPL7 USH1G PTPRC EVI5L SNRPD3 PGM2 YWHAZ CLNS1A TCP1 RTN2 MX2 RPS23 ENO1 KRT10 ALPK1 TUBA1C A1CF ARHGDIA YWHAE CCT6A HAT1 TRPC4 UBC KRT16 RPL30 EEF1A2 EIF5A2 UBA1 RHOXF1 PPP2R1A LYZ DIS3 PGD CD46 TRIM21 UBE2K ABCE1 HNRNPK TRIM28 SNRPB STIP1 EIF4A3 EIF4A1 ANP32B IPO11 YBX3 PSMB1 ZSWIM1 EEF1A1 GDI2 PSMA7 ENO3 TUBB CBR1 NF1 YWHAB DDX39A TUBA4A RAB14 RUVBL2 RANBP6 RTN4 DCX STK38 DNMT1 LSM2 NME1 RBBP7 ALDOC RPS16 TUBB1 CCT5 RPS3 KRT9 HSPD1 RPS19 HSPA1L RBPJL HSPA8 EIF3B PGRMC1 PRPS1 HNRNPH1 FAM3C CSTB ATP6V1G2 CCT8 PPA1 RPL38 CRNN RPL8 C1QBP MRPL14 HYOU1 GART RPL37A PSMC2 ATIC ISYNA1 LDHAL6B RSPH9 LDHAL6A

Column: 1471-2105-13-128-S5.xls-NME2-Unnamed_14
Genes (146): IPO11 CCT3 RUVBL2 EIF5A2 RBBP7 PTPRC RPL10L RAN ALB RTN2 DIDO1 EIF2S3 RPS19 MRPL14 ARHGAP21 RPL30 EML5 KIF5B C1QBP CSTB XRCC6 TRIM28 EIF3M PSMD12 ST13 ZSWIM1 EIF5A LSM2 DYNC1H1 HSPA9 POLR1B PGM2 CD46 SF3B6 UEVLD CACYBP LDHAL6A DNMT1 EIF3H RPL23 KRT17 HYOU1 PGD PSMA2 KMT2E LYZ KRT9 PSMA7 ARHGDIA DDX39A UBA1 RPL8 ATP6V1G2 LDHB CBR1 PCBP1 TRPC4 H2BC21 CD207 UBE2K NARS1 RTN4 EVI5L PPP1R7 RPA1 PSMB4 A1CF EPPK1 SSB RPL7 STIP1 PGRMC1 ISYNA1 FAM3C HSPA1L PPP1CC CUL5 PPP1CA CPVL ALPK1 NME1 SSBP1 PSAT1 YWHAB ATIC UBE2N UCHL1 ACLY RPL38 CRNN RBPJL AK2 ANP32E RAD23A RAB14 SLC25A5 GMPS STRAP GPR35 GNAT1 PHB1 RPN2 SETD2 UBC GDI2 RANBP6 HAT1 GLRX3 UBR4 NF1 NOSTRIN RPS16 RPS23 FILIP1 GART PPA1 ADAMTS6 NME2 GXYLT1 SET HTR1B ABCE1 USH1G FH RPL37A HSPA8 ACP1 NAP1L1 YWHAQ PDIA6 ANP32B MKI67 MED23 TXN DIS3 PPP2R1A G3BP1 RPLP2 PPP1R8 GSTP1 PAFAH1B2 SEC22B POLR2H PFN1 TRIM21 PSMC2

Column: 1471-2105-13-128-S5.xls-NME2-Unnamed_17
Genes (45): RALGDS ACP1 ADSS2 LYZ EFR3B BSPRY EIF3H GLRX3 PTPRC SEC22B GPD1L UCHL1 GDI2 LDHAL6A HAT1 HYOU1 CUL3 PSMA7 TRIM28 NME2 MKLN1 PHB1 HTR1B IDI1 EIF5A KPNA5 HSPA9 NME1 PIN4 CAPN5 TXN BAZ2A RUVBL2 TAF7L IGSF1 CBR1 UBE2N LSM2 EML5 POLR1B MTFMT PTPN5 RANBP2 ALPK1 PFN1

Column: 1471-2105-13-128-S5.xls-PPM1B-Unnamed_4
Genes (143): ANKFY1 BFSP1 TLN2 PARP15 AACS KRT6C FGF6 HSPH1 EEF1A2 HSPA5 IPO8 RALGAPA1 KRT6B MMRN2 HSP90AB1 VPS13C CLEC4F SON CLNS1A IVNS1ABP NAMPT CDC50B ST8SIA4 ZCCHC3 KRT75 ANKRD24 KRT6A ELMO2 TUBB4B HYAL3 SNRPD2 EIF4B PFKFB4 ADAM32 PARP2 ANXA4 SPTAN1 SNRPD3 KRT24 KRT19 LPIN1 CRB1 KRT16 FLNA EEF1G SFN PRMT5 GFAP SNRPB LGI4 SYTL2 SLITRK2 HNRNPH2 KRT10 ACTA2 DOCK4 VEZT RBM10 HSP90AA1 HSPA4 TRAP1 AFDN TRIM21 KRT9 TUBB1 ACAP2 OPTN SPTBN1 TUBB ABCA3 S100A9 HSPA1L ACTB PPM1A WDR77 S100A8 PDPN HSPA8 PRDX6 TUBA4A STAT3 PPFIA3 SERPINE1 LDHA KRT14 PRPF31 IL31RA EEF1A1 KRT18 KRT8 VCP CRACR2A RIOK1 ACTA1 PABPC1 GSN TUBB6 CNR2 ANXA1 ZNF75D SMG1 CCDC125 IYD SNRPD1 CYP2J2 FMN1 STK38L UBC KRT1 WDR17 TUBA1C POLD1 VIL1 ZFP69 ITSN1 IGF2R BANK1 GGNBP2 FRMD4B ENO1 KRT82 VMA12 PBX4 SRPK1 ZC3H12C PZP DSC3 ESYT2 STK38 YBX1 ENO2 KRT13 ACIN1 WARS1 HNRNPF KRT5 SNTB1 HNRNPH1 ATP5F1B OGT TMEM260 ZNF780B KRT2

Column: 1471-2105-13-128-S5.xls-PPM1B-Unnamed_14
Genes (48): ZCCHC3 PPFIA3 ANKRD24 GFAP PDPN PPM1A PBX4 EEF1G PZP KRT5 HSPA5 KRT24 SRPK1 DSC3 SNTB1 HNRNPH2 SMG1 IL31RA HSPH1 FLNA KRT18 TUBA4A ST8SIA4 KRT8 HSPA4 ANKFY1 SYTL2 OPTN WARS1 OGT UBC CDC50B ACAP2 STAT3 TUBB ADAM32 IVNS1ABP LDHA TUBB6 TLN2 CNR2 PRPF31 VPS13C PRMT5 KRT14 KRT75 VCP KRT19

Column: 1471-2105-13-128-S5.xls-PPM1B-Unnamed_17
Genes (16): DSC3 PPM1A RASGRP1 SRPK1 CUL4A KRT19 CDC50B KRT18 LDHA ZCCHC3 HSPA4 CSF1R MAGEA4 PPM1B PPFIA3 VCP

Column: 1471-2105-13-128-S5.xls-VHL-Unnamed_4
Genes (649): TXN KRT16 PRRC2B DYNLT1 VTA1 SF3A1 BUD23 ASAH2 AKAP13 RDX GFAP PRDX3 CAP1 PCDH11X PPIH MRPS16 SLCO2B1 ECHS1 UBR4 KRT85 TIGD7 PSMA4 CAPRIN1 G3BP1 YBX1 ADM UBE2M NPM1 TAGLN2 IMPDH2 AFDN HNRNPH2 MYH2 PRDX4 CARHSP1 EPB41L4A ACO2 CCAR1 KRT14 RPL37A MFAP5 TEX14 CCDC25 ENO3 COX5A H2BC21 PGAM2 RBBP4 MRPS14 PLP2 BARHL1 SLAMF9 RASSF1 OR2T35 ULK3 NONO P4HB ADAMTS5 ST18 F13A1 PRMT5 MUC6 TUBB EEF1D HNRNPA2B1 FAM9C C9orf153 CUL2 PHGDH MYH4 TRMT112 SAR1B GLT8D1 SFPQ SAMD9L RB1CC1 SMARCC1 STMN1 CNPY2 NUDT21 PFDN1 TMEM200A RPL23 SRP14 MYL9 KRT6B RPS25 TXNDC17 BCL2L12 RPL24 MATCAP2 HSD17B12 CERK ARF1 CFL2 CAB39L GRIK4 STX16 FLG RPL18A PRPS1L1 RPS10 PEBP1 MOB4 SLC25A6 EIF1AY EHHADH RCC2 TENM2 SCARF1 ANP32E LMNB1 UBC RHBDL2 WWC3 CHTOP TIMELESS CYB5A SOD1 RTCB ZNF668 UFC1 PPRC1 DDX19A EIF4A1 MICOS13 PTPN6 TUBB1 HSPE1 KPNB1 TAF8 LGI4 ENTR1 RPA2 SEC14L5 SRPRB CCAR2 ANKRD17 P2RX7 KRT9 RIPK2 SBF2 OGDH IDO1 ACVR1 LDHAL6A NLGN2 ARHGEF28 VAC14 YWHAE PPFIA3 CTRB1 PLS3 DDX39A PTBP1 KRT6C GDF5 SOD2 TUBB4B UBXN8 ELOC SRRM2 RASGRP3 RPLP0 AASDHPPT RPL12 C8orf74 RRM1 EEF1A1 PSMA1 MRPL14 KRTCAP2 ZNF678 USP14 RPL8 HCN4 RPS13 RPS12 DDX5 ECHDC2 PDIA6 GRPEL1 COL9A1 PPA1 KRT5 FKBP2 EIF5A DLG5 PTS COPS7B RPL9 ITPR1 EIF3I NAV1 EIF3E HAS1 MCM7 NEDD8 ATP5PO HNRNPF UBE2E3 NEFL KPNA5 ABCB6 THEM5 NUDC HINT1 RPS17 ZNF469 SMARCC2 EIF3K RPL11 TBR1 HP VAV3 ABHD10 KIAA0930 ATAT1 RPS20 MBOAT2 FKBP1A PITPNB MRPL41 ALDH18A1 SCAF8 RHOD CCT5 RIOK1 MRPS23 SLFN13 CYCS ABCA13 ALB MRPL51 COL15A1 TAF6 MCTS1 DHX9 UEVLD RPL13A ZBTB40 SF3B6 IFT54 GEMIN5 RPA3 OASL LSM12 MALT1 ABCE1 RPL6 FXR1 RPS9 PABPC4 HNRNPH1 NCOA1 SSRP1 GXYLT1 DNAH3 CUX1 C18orf54 TMED10 CYP46A1 ZFAT HNRNPM ASAP1 HSD17B10 HNRNPU MTMR8 TPM1 RAB10 UBE2I SAR1A GSPT1 NAP1L1 CCDC59 ATP5MG ZNF257 GPR143 TRDMT1 TUBB2A SCO2 ATM UBE2F CFAP47 TENM4 KRT2 NSUN4 RPS2 PHLDB2 LRPPRC EZR ACSL1 ANKRD36B ACP1 MYBPC2 ZNF816 GABRA1 PHB1 CAND1 SIRT4 CHURC1 ABCB1 XRCC6 C1orf141 UCHL1 SMAD6 LAMB3 YWHAQ NME2 COPA RPL31 PIN1 EIF4B PCBP1 DNTTIP2 ANKS3 IGF2R S100A9 PKN1 TUBA4A SYTL2 INHBA SACK1H TCEAL1 UBE2Z RABL6 XPO7 KRT76 MYDGF TSSK4 GLRX3 STRAP PARK7 ELMO1 TIMM17A NYAP2 ANXA2 SNRPD3 MARCKS NLRP9 ANKRD26 TUBB6 RAB5C SNX4 ABCC11 RPL10A SNX7 PPP1CC CDK2 WNK2 NHP2 EIF3C PSMB5 COL4A5 GDI1 PSMC1 KNSTRN CDKN2A STK38 EIF5A2 CDH15 RNF135 GBP3 DIPK2A LYSMD4 KRT81 ATP6V1G2 MDH2 RPS4X L3MBTL4 EIF3M PRKAA1 ILF2 OXA1L CAPS EIF2A TRIM4 BLTP2 RPS24 HBP1 TEX15 NEK8 ACTN4 CCT6A PSME1 VPS13D PHKA1 DCTN1 TUBA1A GANAB CTR9 ACTA1 LSM4 ZNF610 KRT4 CNIH4 RBM10 DHX36 PPP1R3F HSPA8 RPL15 RPLP2 MAP3K1 NRL MTREX SSR3 GNB1L GLRX5 UQCRFS1 DNAJA1 RPL38 RPS15A CHIA AP4E1 CMPK1 RPL19 LRRC59 COCH ZNF121 CDC37L1 CRMP1 MYO3B ARPC5 FANCI CCT3 LAMTOR3 DTWD2 HNRNPK RAB11B BEND5 PGRMC1 GTF2IRD1 IDH3G UBE2L3 RPL18 SSB NACA LSM7 RPS16 TOGARAM1 TAB1 MAML3 BUB1 AKR1A1 MUC19 MYL6 PPM1E RPS7 SNX3 HPRT1 KRT10 CCNB3 CYP17A1 COTL1 CCT7 RAB15 ITPA ATXN2 NOTCH2 BACE1 PAPSS2 PTMA SSX2IP ERCC3 HSPA1L PPP2R2B SET HSPA4 ELOB RFX7 EIF4A3 CARD9 ESD RPS5 PKLR CD1E KY OR6S1 CHD3 SPRR1B HOMEZ ARHGDIA TUBA1C CCNA1 HEATR4 SHOC1 RPL36 KPNA2 SDK1 ZFP2 FILIP1L SEC24B KIF5B TKT LRRC41 CSTB SNRPD1 KIAA1217 RBL2 ARF6 PZP ELL2 ENO2 MTPN SCG2 CAMSAP3 PABIR1 SEC11A NCR1 KDM2B PSMA5 GGNBP2 CDYL LGI1 CCT8 DDX49 SLC25A4 PPP4R3C SNRPE CLEC4F CNTN4 ASAP2 IFT172 GLTP ANP32B NASP UBE2D4 LONP1 CRB1 XRCC1 TET1 CEP55 PRKCH DVL3 COPZ1 NSFL1C CNBP UNC79 NEB PSMB3 RHEBL1 CLIC1 YWHAH PKD1L3 VPS53 KRT75 PSMD13 DGKK TRAP1 LYPD1 SACK1C PSMG4 SIRT2 RAB35 TEX36 SMC5 DNAJA2 ZNF445 RPL30 TK2 RHOC RPL35 RPLP1 UNC119 FRY PLD3 ZNF704 YEATS2 TBCA ELF1 VAMP3 PDSS2 LDHAL6B ARID4B UBE2K LIMK2 BUB3 KIF15 MACF1 ZSCAN26 DAPL1 CUTA TMCO1 XRCC5 RAD51D KRT13 EXPH5 RASGRP1 SFRP5 SERPINF1 KRT3 CCT2 EXOC7 SSR1 YBX3 COG4 TULP2 TCP1 ODAD4 PRDX6 PTP4A1 ENO1 DCTPP1 DLGAP1 YWHAB CLNS1A EVI5 DOCK4 ATP5F1C ITIH4 RPS6 PRDX2 DNAH12 ATP5MF PTPRJ MRPL50 ARL1 SHROOM3 LETM1 PKDREJ CFL1 TRPM2 PSMA2 ETFA BTF3 RPS3 NCOR1 RPL14 RBMY1E FAIM NAMPT INA CEP57L1 CHMP2B LRATD2 TTF1 RPL7 PFN2 FSCN1 HGD IFT25 QRICH2 GDI2 PFDN2 RPS18 PSMA6 OLR1 KRT17 RPS15

Column: 1471-2105-13-128-S5.xls-VHL-Unnamed_14
Genes (27): CUL2 SNRPD3 CCT3 TXN TUBA1A ABCB1 EHHADH CCT8 TCP1 MUC19 CCT5 CDC37L1 CCT6A ELOB NEDD8 IGF2R TUBB1 CCT2 RPA3 ELOC UBC SHROOM3 H2BC21 PTPN6 EEF1A1 CCT7 BCL2L12

Column: 1471-2105-13-128-S3.xls-PIP_RER-Unnamed_7
Caption: in all other AP-MS bait experiments and report the results in Tables 1 and **3**  Additional file 3: Table S1ROCS lists of Indicator Prey Proteins (IPI) and Reproducible Experimental Replicates (RER) in all AP-MS control and bait experiments (each on a single Excel tab-sheet in a single file)  Click here for file
Genes (9): HSPA5 CTNNB1 CTNNBIP1 KRT9 HSPA8 HSPA9 KRT1 KRT10 HSPA1L

Column: 1471-2105-13-128-S3.xls-PIP_RER-Unnamed_13
Genes (21): STK24 STRIP1 STRN4 HSPA1L WDR77 SNRPD1 PRMT5 STRN PPP2R1A RIOK1 TUBA1C PDCD10 KRT1 TRIM21 TUBB4B SNRPD3 CLNS1A MOB4 PPP2CA STRN3 SNRPB

Column: 1471-2105-13-128-S3.xls-PIP_RER-Unnamed_25
Genes (7): STK38 PPM1B CLNS1A PPM1A WDR77 KRT10 PRMT5

Column: 1471-2105-13-128-S3.xls-PIP_RER-Unnamed_31
Genes (15): KRT10 VHL CUL2 WDR77 KRT1 CCT6A CCT7 CCT2 NEDD8 CCT8 CCT5 TCP1 SNRPD3 CCT3 PRMT5
